Paper: PMC10037859
Source: Rummagene, which extracts columns of genes from supplementary tables. Genes are given as human symbols even where the study used another organism, and not in the table's order.

Column: 10020_2023_633_MOESM3_ESM.docx-0-Gene_Name
Caption: arthroplasty (advanced OA, n = 10), and amputation (non-OA, n = 10) (Supplementary Table **S3**)  Supplementary Material 3
Genes (105): ACVR1, ACVR1B, ACVR1C, ACVR2A, ACVR2B, ACVRL1, ALK, AMHR2, AXL, BMPR1A, BMPR1B, BMPR2, CSF1R, DDR1, DDR2, DLK1, DLK2, DLL1, DLL3, DLL4, EGFR, EPHA1, EPHA2, EPHA3, EPHA4, EPHA5, EPHA6, EPHA7, EPHA8, EPHB1, EPHB2, EPHB3, EPHB4, EPHB6, EPHX1, ERBB2, ERBB3, ERBB4, FGFR1, FGFR2, FGFR3, FGFR4, FLT1, FLT3, FLT4, IGF1R, IL6R, IL6ST, INSR, INSRR, ITGA1, ITGA10, ITGA11, ITGA2, ITGA2B, ITGA3, ITGA4, ITGA5, ITGA6, ITGA7, ITGA8, ITGA9, ITGAD, ITGAE, ITGAL, ITGAM, ITGAV, ITGAX, ITGB1, ITGB2, ITGB3, ITGB4, ITGB5, ITGB6, ITGB7, ITGB8, JAG1, KDR, KIT, LMTK1, LMTK2, LTK, MERTK, MET, MST1R, MUSK, NTRK1, NTRK2, NTRK3, PDGFRA, PDGFRB, PTK7, RET, ROR1, ROR2, ROS1, RYK, SMO, TEK, TGFBR1, TGFBR2, TIE1, TYRO3, WNT2B, WNT5B
